Paper: PMC3787092
Source: Rummagene, which extracts columns of genes from supplementary tables. Genes are given as human symbols even where the study used another organism, and not in the table's order.

Column: pone.0075485.s002.xlsx-RefSeqGenes-name2
Caption: copy-number aberrations and the canine RefSeq genes located in these regions are provided as **Tables S2**  Chromosomal regions with detected copy number aberrations and a listing of refSeq annotated in these regions for T30. (XLSX)  Click here for additional data file
Genes (793): BCL2L1, AANAT, EIF4E2, RPP21, IL3, LGALS1, OAS3, CTXN1, ATP7B, IL31, KCNMB1, PODXL, SEC11A, CD163, SEC11C, F7, ANP32A, AVP, NPHP4, RHBDF2, AGL, SELENOI, CCL27, AMT, ELANE, NEFH, GATA4, ARHGAP8, ATP4B, SCN10A, NPC2, ATP1A1, PIM1, PRL, RPE65, ERBB2, KRTCAP2, CYP4A11, DHDH, THBS2, PRKDC, EDN2, PRDX3, AICDA, CRYBA4, ARSA, MX2, FXYD6, TRPV4, SNRPG, MSTN, SLC5A2, TLR7, AFP, P2RX7, CD209, PRF1, KLK5, FLT3, SSU72, BAD, TRAM1, PECR, TBX4, PTGS1, SNAI2, ARF1, RARA, DZIP1, ALB, TYROBP, PLAU, PFDN6, PPP1CC, HSF4, DRD2, GSTA4, NDUFB6, P2RY12, FGFR2, KRTDAP, SAG, TUBG1, COMT, KIF1A, ISY1, CASP2, CPB1, RPL27, PPP1CB, TNNI3K, TGFB1, LGSN, RPL10A, VPS52, MYC, ARSG, CA1, ACKR3, CYP21A2, NACA, MYH9, RABAC1, MIP, TSHB, SLC1A1, STXBP2, CD1C, UGT1A6, SELENOO, TAMM41, RET, CCS, AQP1, GJA5, CXCL12, RPS17, SUMO1, RAB9A, PSMD4, SULT1A1, CSF2, RPL23, ZDHHC5, SLC11A1, SFRP2, PPFIBP1, TERT, KLK8, UCP1, OAS2, TIMP1, COL7A1, ARHGAP1, ADGRL2, ANKHD1, KLK7, SRP14, IGF2R, CD28, HTR1D, CRYBB2, EPOR, CLIC1, NCAM1, GRIN1, KLK6, UBA52, CDC25A, MGST3, TEKT1, CYP2A13, HCAR1, CTSD, CKMT2, RAPGEF3, DUOX1, HMGN2, NOS3, IL1B, ASPH, ACTB, CRYGD, PTHLH, CRYGB, PSMB3, RPL3, TLR10, ESRRA, FXYD1, CCL25, GAL3ST1, LHX3, TJP3, SELENON, LSM4, TLR1, FAM151A, TNF, ADORA1, ANGPT1, SLC39A7, ABCC5, PAM16, TPH2, BMPR1A, PDGFB, RAN, B3GALT6, ABCC4, NTF4, YBX3, CLPS, TAS2R10, TRDN, GPX6, ZDHHC8, GPR83, SREBF1, RP1, TJP1, KLK1, MEN1, BHLHE41, SLC6A12, CMA1, TIMP2, RIIAD1, ADCY5, KRT14, SMAP1, VEGFA, FZD6, JPT1, RHOA, RAB7A, PKLR, EPB41, CRYGS, SCN1B, RPL14, TMEM185B, AP3B1, GALK1, SYNGR2, TFIP11, CNGA1, OASL, ADIPOQ, PTEN, MC1R, ARX, RHCE, MGMT, CKLF, FKBP1A, PABPN1, CTNNB1, COPS9, PDPN, AK1, CRYAA, CYP2E1, EIF2D, ADGRE3, GAPDH, CRYGC, GLB1, REG3A, RPL26, PPAN, KCNB2, KRT1, ST6GALNAC2, SLC5A3, STOM, HSD17B14, CASP8, RAD51, CHRNA1, BDKRB1, FUT5, POMGNT2, MMP11, TXNRD1, KCNA5, FOXI3, ZNF518B, PTGDR2, TLR2, NGF, CD34, SRP68, MACO1, ANXA13, CYGB, AKT2, SERPINE1, HLA-DRB1, DIABLO, HSPA1A, CYB5R3, PRDX1, BIRC5, FLCN, ADAMTS13, MEF2B, SKP1, HTR1B, APOC1, PTGDS, GBGT1, KRT2, APOC2, RAB5A, ST8SIA2, ZP3, THADA, HMGA1, AKAP8, LHB, MED21, DEFB1, HCRT, RCVRN, CYBA, EBAG9, BRCA1, EFNB2, IDS, KHK, TRIB2, TFF3, CLN8, APEX1, KCNC1, CD1B, INPP5A, ANXA4, HSPB8, IL1A, FOXP3, UBE2V2, IL7, SULT1B1, CASP9, HTR2A, GUCY2D, TAS2R7, TGM1, LTB, SULF1, DMD, PRR5, CA2, ICOS, CCKAR, HOXA10, DNM1, ZFPM2, MSX2, ID3, VASP, COL9A3, TAF13, SERPINH1, PFKM, OOEP, PPP1CA, SGSH, LIF, SPACA3, CYP1A2, ASIP, POLDIP2, CXCL8, PTGER3, SSR4, PEBP1, ALPL, SRP19, ALOX5, CRYBA1, GUCA2A, PLA2G7, PHB1, TMEM132C, SOX9, CGN, VCAM1, MAVS, CCR4, GFI1, PDE6B, GNGT2, SNRPD2, POFUT1, DSTYK, FPGT, CD40, SGK3, DIO3, ARHGEF39, MADCAM1, RHBG, NOX5, ASB17, MAPT, OAZ1, PSMB9, NGB, DDX39B, PTH1R, ARSL, COL6A3, GH1, PADI6, VHL, RPS24, EDN1, TBX2, OAS1, MAPRE1, PLA2G4B, SLCO1B3, EPO, P2RY1, CTLA4, BID, RAB2A, TNP2, BMP7, HCRTR2, CLN3, CD8A, RPL7, SRP72, RHO, TAPBP, SLC35A1, TAS2R42, SEPHS1, NOS2, HSD11B1, WFDC2, SEPHS2, KCNH2, OPTC, PSMC1, ATP4A, CRYGA, OAZ3, LMAN2, CDC73, ADORA2A, LALBA, HAMP, TRPM8, SLC2A1, PROC, BEST1, INS, CAPS, FUT9, TACR1, PTMA, CD52, RBM47, MPP1, SLC5A1, SOD1, SLC35C1, PNLIPRP1, TNNT2, AP3S2, RPS10, PDGFRB, IL21, SLC35A3, KRT76, RAB4B, AR, PALM2AKAP2, GDI2, PGR, MYH7, BCL6, ACTG1, TNNI3, SLC10A2, ATP2A2, GPX1, TCOF1, MYL9, CCL5, BGN, PIP5K1A, SMOC2, CTSA, MAPK3, SELENOF, IGF2, KRT71, EDNRB, TCAP, PRPH2, MAP2K2, FASTK, COL1A1, TACR2, RHAG, HSPB1, CXCR2, SULF2, PDE6D, ADCY10, MAPK1, ADRB3, KLK9, ABCC1, TNFRSF18, LIPF, CGA, HSD3B2, LGALS9, CELA1, CA3, IL5, EIF4A1, IL18BP, FTL, GRIN2B, ARHGEF2, NUDT3, SELENOS, GP1BA, CYB5R1, RPSA, MCL1, SLCO2A1, TAS1R2, PTGES, TH, SLC1A2, SLC23A1, NICN1, CPNE1, SLC15A1, SLC6A6, RTN3, APP, IL15, OPN1LW, TNFSF13B, CLN5, AVPR2, EEF1A1, SELPLG, NPM1, TJP2, PDE6A, FOSB, CA9, RPL32, PCK1, CDC42, PTGES2, CTSK, CCND1, ABCA4, KDR, ANPEP, REN, SELENOM, RSPO1, DBI, SLC2A9, CEACAM1, C5AR1, SPEG, CXCR4, CCDC66, TLR9, ZACN, LDHB, SELENOT, SSTR2, BIVM, SEC61B, SSR1, TFF1, KIT, PTGFR, SERPINF1, BRD2, GNA11, GHSR, GALNS, RAB10, PDE6G, TICAM2, ARSI, TG, WDR1, DAG1, TNFSF10, MLNR, SMAD3, SLC2A4, AKR1B1, KCNJ12, TRAF5, FCER1A, RAB5C, GPX2, ITGA2B, ADORA3, MLPH, RAB8A, RTBDN, NFKBIL1, PLA2G1B, AMN, SELENOW, B3GALT4, KLK10, CRYZ, SLC12A4, BAX, MC3R, SSTR3, SST, ST6GALNAC1, RING1, VWF, RHCG, CYP2B6, PRCD, PPARD, OCLN, CNTNAP5, KDM5C, PPBP, GNAT1, MAL, GHRL, CLDN2, RPGR, FIG4, ICAM1, IL1RN, GNAI2, CYP2C18, FCER1G, UNK, AAMP, LCN1, BDKRB2, P2RY11, DEFB124, SLC2A3, OTUB1, CD38, KLRD1, EIF2AK2, RPS18, TLR4, LY6G5C, GGTA1, IL33, DBH, ANGPT2, PRKCD, NHLRC1, CNGB3, GDI1, TP53, SPTB, NOS1, ATP6V1G2, IAPP, SLC4A1, NDE1, FGFR1OP2, FTH1, SOCS3, APOC3, BCL2L2, SHOX, IL2, PAX8, CDK2AP1, MYBPC3, SLC1A7, INSL3, HEY1, TPM3, SNAP91, DDOST, COX8A, CD44, CNTFR, EPB41L5, SCN5A, IL2RG, TNFSF12, CDC42SE1, TYR, F8, PRKACA, PSMB8, CNBP, DHRS4, PDGFA, FUT7, IL17A, RPLP0, RPL18, SLC6A3, TAS1R3, MX1, MCHR2, GNB1, TFF2, SLAMF1, SSR2, MCHR1, MAPK14, COL9A2, TPO, GSTP1, GYPC, PPARA, MSRB1, FER, IL10, TMBIM6, RPS27, FXYD2, TPMT, KCNA2, LEP, CRH, RNASEL, NPHP1, HIPK2, OXTR, GPX3, SLC35A2, IL12A, RAC1, KLK14, FCGR1A, RRBP1, F3, TCF4, NDUFS8, CHI3L1, PLA2G15, XYLT1, JMJD7, B3GAT2, KCNMA1, ARSK, CDKN1B, CANX, ADGRE2, XYLT2, KCNE2, BAK1, PMEL, INTS13, SPECC1L, SUMO2, ZBTB4, ARHGAP35, EIF3L, HRH2, RHPN2, CLCN1, CTSC, GPX5, COA3, HMOX1, CTSS, FOLH1, DNASE1, MUC1, KLK4, ATP6V0E1, MYL2, ACAN, CRX, ACTR1A, GNRHR, SMCP, B3GAT1, ELSPBP1, CYP1B1, TFAP2B, ADCY6, FLT3LG, TPP1, SDHB, TNFSF13, GUSB, CD4, UBE2V1, COL2A1, MCPH1, FFAR4, RPL27A, FBXO9

Column: pone.0075485.s004.xlsx-RefSeqGenes-name2
Caption: Chromosomal regions with detected copy number aberrations and a listing of refSeq annotated in these regions for T49. (XLSX)  Click here for additional data file
Genes (229): TAS2R10, FER, RLN1, F7, SPTB, AP3B1, PDGFA, ARHGAP35, KCNC1, TG, SREBF1, CPNE1, CD1B, AKAP8, CCNB3, PPARD, YBX3, TERT, KCNA2, GUCY2D, ADCY6, MED21, INTS13, HAGHL, COL2A1, SLC6A12, ATP4A, INS, KCNH2, ALPL, GDI1, COL9A3, TAS1R2, SMAD3, FCER1G, KRT1, JMJD7, PAM16, LDHB, XYLT1, REN, IL1RN, FGFR1OP2, FYTTD1, IAPP, SYNGR2, SSU72, ADCY5, C5AR1, CNBP, EIF4A1, EPB41L5, SCN1B, DIO3, SLC2A1, CD4, IGF2, P2RY11, GRIN1, AANAT, TRDN, SCN5A, PDE6D, ADORA1, NHLRC1, GNB3, HSF4, FUT7, SSR2, SELENOO, RAB7A, BGN, PPFIBP1, GH1, TMBIM6, CTSC, USP11, PKLR, NPHP4, ESRRA, MYH9, IL18, TPI1, CYP21A2, PRL, RAB5A, VWF, CTXN1, CELA1, CRYAA, SLCO1B3, MSRB1, GBGT1, FXYD1, RHO, INPP5A, RPL10A, TAS2R7, RET, SLC35A3, MLPH, SLC2A3, SSR4, PRKCD, PKD1, RAPGEF3, TLR9, BHLHE41, CTSK, SOCS3, SSR1, LHX3, CD163, XPR1, PFKM, PFDN5, IL13RA2, GALNS, ANKHD1, LGALS1, HTR2C, OTUB1, SLC39A7, GYPC, RHBDF2, PARP4, TNNI3K, ARHGAP8, TNNI3, PTMA, OPTC, INVS, CLN8, HSPA1A, IFNA8, APOC3, AMN, LALBA, IFNA5, FUT8, GALK1, ISY1, TAS2R42, TAMM41, PDE6G, SLC6A6, GPX6, KCNA5, KRT2, WDR1, ARHGAP1, CDKN1B, TRPV4, MAL, SMAP1, IFNA6, AICDA, COL4A5, CALCR, ATP7B, RAB4B, ASB17, SGK3, COMMD1, RAB8A, GNAI2, PRR5, CD1C, TACR1, KRT71, GAPDH, SLC5A3, TACR3, AVPR2, TNNT2, POMGNT2, ADAMTS13, DBH, GNAT1, DEFB1, PTH1R, KCNJ12, GPX5, SSTR3, IFNA7, CDKN2B, NDUFS8, STAR, EDN2, SLC6A3, EDA, THBS2, B3GAT2, TNP2, OAZ1, PDE6B, MADCAM1, EDN1, ABCC1, KLRD1, CUBN, PPAN, TPMT, KRT76, PTHLH, KIF1A, SULT1A1, RING1, HGFAC, TH, RAB10, FLT3, CTSD, GRIN2B, BAD, IFNB1, FASTK, HOXA10, PLA2G4B, SGSH, COX8A, HCRTR2, PCK1, GUCA2A, RTBDN, HMOX1, RTN3, QKI, DMD

Column: pone.0075485.s005.xlsx-RefSeqGenes-name2
Caption: aberrations and the canine RefSeq genes located in these regions are provided as Tables S2–**S5**  Chromosomal regions with detected copy number aberrations and a listing of refSeq annotated in these regions for T52. (XLSX)  Click here for additional data file
Genes (367): COL4A5, ADRB3, IFNA7, FUT7, FXYD6, ZDHHC8, GNAI2, ANP32A, ARHGEF39, CCKAR, HAGHL, SAP18, NR4A1, SLC4A1, RCVRN, RPS17, SGCG, PDPN, CLCN3, DEFB1, SELENON, EIF3L, PFKM, SEPHS1, CD38, FPGT, SELENOM, QKI, ESRRA, FBXO9, APEX1, DLC1, INS, SLC6A12, B3GALT6, COX8A, NPHP4, SLC1A2, SLC2A4, SLC6A2, EGF, SDHB, SOD1, SLC6A6, FLT3LG, TPP1, IL15, HSPA4, ARSB, ACAN, ANGPT1, KCNA5, FIG4, RTN3, INPP5A, GYPC, PRR5, DIO1, TERT, MAGEB10, SLC35A1, HTR1D, TRDN, B3GAT1, JMJD7, IFNA5, ARSA, MYH9, CALCB, RPL3, MAP2K1, IL10, TNFSF13, GNAT1, SLC2A1, NOX5, COX17, SLC23A1, PNN, PPT1, CHI3L1, RABAC1, RPL31, TP53, SNRPG, CYBA, TACR3, TEKT1, SRP19, RSPO1, CLCN1, HSDL2, DEFB105A, ALPL, DBI, UCP3, SFRP2, ADCY6, INVS, KDM6A, KRT76, TH, CASP9, ARSG, MBOAT4, IL3, CYP4X1, CNTNAP5, SSR2, SSU72, P2RY12, HMGN2, LMAN2, SLC35C1, TAS2R39, HTR2C, CES5A, TAS1R2, ST8SIA2, BDNF, CYP1A2, SSTR3, CTSD, CASR, GNB3, SMAD3, BIRC5, PPARA, CA9, UBA52, ABCB11, PRL, TAS1R3, PPP2CA, ATM, ADGRL2, MYH2, ST13, SLC35A2, DMD, FUT8, C5AR1, CYB5R3, LGALS1, GAPDH, MT1H, TNFSF12, KCNB2, TXNRD1, RCC1, TSHR, ALB, MC1R, SKP1, EDNRA, CSN2, PTGDR2, TPI1, RFX8, PPP3CA, ODAM, RHBG, RPL4, MCHR2, HSP90B1, CD34, IFNA6, GAD1, WDR1, ID3, PPP1CA, CGA, AKR1A1, ANXA4, EIF4A1, PDGFB, DNAJC25, NOS3, DLD, KLKB1, ASB17, RPL11, UACA, S100A8, ZBTB4, ARHGAP8, CSF2, SLC2A3, OAS2, CMTM1, MAPK3, COX5B, SEC11A, TPM3, HSF4, SLC6A3, CRYAA, MCPH1, EDN2, RHAG, NACA, GDI2, CA3, OR4S2, CCL27, IGF2, TRAM1, TNNI3K, CASP4, ARHGAP1, MACO1, CHRNA1, CD4, SLC1A7, PADI6, CKMT2, S100A4, ACTB, CELA1, CCS, CKLF, PDE6B, CD44, RNF141, KCNC1, GNB1, AKR1C3, SERF2, TNNT2, IL2RA, CCND1, PDE5A, MT1E, DDOST, SGSH, GPX8, TMEM185B, AANAT, RHBDF2, MEN1, PKLR, KRT71, CA6, F2RL1, MT4, LALBA, VWF, PLA2G15, PLA2G4B, RPL27A, FXYD2, CCL19, ADM, ATP1B1, KCNJ12, DRD2, BEST1, NCF2, TLR4, NDUFS8, CCL21, IFNA8, MIP, SEC11C, CLN6, SRP14, PFDN5, LAMC2, TNFRSF18, KRT2, FTH1, SEC61B, PTEN, DUOX1, KRT1, ADORA1, FER, CCL17, CYP21A2, FAM151A, PTGDS, COMMD1, TMBIM6, CYB5R1, CD52, CYP4A11, SLC2A9, HMGA1, ANPEP, PALM2AKAP2, RAB1A, HTR3A, SYNGR2, SELENOO, COL9A2, STAR, GDF9, FUCA1, PMEL, CNTFR, BAD, CDC42, RHCG, IL18, ZFPM2, SELENOS, HCRTR2, SREBF1, GALNS, PROP1, IL18BP, KCNH2, AICDA, NOX3, FLCN, GYPA, PPP1CB, BID, NPC1, GUCY2D, MYBPC3, HSD11B1, AP3S2, TRAF5, OCLN, DNM1, SLC12A4, THADA, HGFAC, FASTK, UCP2, ARHGEF2, RBM47, RPL26, ANGPT2, CDC73, MUC1, PRKDC, RNASEL, CDK2AP1, LUC7L2, TJP1, KRTCAP2, OTUB1, ZBTB1, RAPGEF3, CES1, FMO1, MMP3, PFDN1, TLR2, HMOX1, IFNB1, GBGT1, GP1BA, ZDHHC5, SELENOF, EBAG9, STOM, APOC3, CEACAM1, MYH3, NCAM1, CALCA, CA2, HIPK2, BTF3

Column: pone.0075485.s003.xlsx-RefSeqGenes-name2
Caption: Chromosomal regions with detected copy number aberrations and a listing of refSeq annotated in these regions for T47. (XLSX)  Click here for additional data file
Genes (596): ANO5, DBH, GYPC, CALCR, TEKT1, CRYGC, EPB41, KCNC1, CCL21, CD163, ADM, QKI, SLC5A1, BMP7, YBX3, CD4, RHCG, RPS17, DNAJA1, PFDN5, CKLF, CD86, UACA, VNN1, LEP, RPS6, GUCY1B1, HAMP, MMP7, NPY5R, CCL27, SLC1A7, RTN3, GPX8, GJA1, CDK2AP1, COL9A3, TLR4, FGFR2, NOS3, ADCY5, COMMD1, APOC1, CTSD, RECK, KLK6, FUNDC2, DSTYK, SLC46A2, MYH4, INS, TACR3, MED21, ANGPT1, NR4A1, KCNJ12, FFAR4, SLC39A7, GUCY2D, CYBA, B4GALT4, INTS13, SLC7A9, TMEM185B, ARHGEF39, ID3, TXNRD1, ARHGAP1, SUMO1, KCNB2, MCHR1, PDGFA, IFNA7, RPL18, SRP19, SDHB, MYH2, IL13, CASR, TSHR, MCMBP, FAM151A, IL12A, ARSB, BIRC3, MYH3, RPL3, MED7, HTR3A, SLC6A2, DNAJC25, SELENOI, FBXO9, KLK8, PDE1A, ATM, CCL3, DMD, TRDN, IL18, SEC11C, NGB, SMAD3, THBS2, MGST3, APOC3, HMGB1, PLP1, HTR1A, DEFB127, ADCY6, KRT71, MAPRE1, TJP2, CRYGD, FXYD1, CCL19, SLC12A4, CSF2, HGF, CDKN2B, KRT76, FXN, MAP2K1, SGSH, DLC1, HAVCR2, OR4S2, HEY1, HIPK2, CD38, TLR9, CRH, MEN1, CANX, RPL4, CYP2B6, ICOS, TMED7, BID, GSTP1, TLR1, ADRA1A, KMO, FLCN, SLC1A2, CD1B, PECR, MMP9, PROC, CCS, PRF1, CCKBR, CD3E, EPB41L5, RABAC1, CXCL12, TAS2R10, KLK14, SRP68, VWF, RHAG, CASP8, SLC2A9, CYP1A2, HSD17B14, RCVRN, DLD, ABCC5, CYP2A7, IFNA8, BRD2, ODAM, SELENON, RAB11A, HMGN2, IFNB1, ABCC2, CASP9, CD47, ADGRL2, CA2, MS4A2, LHB, PADI6, AMT, KLRD1, IAPP, CD28, RAB2A, XPR1, GUCY1A1, KLK4, CDC42, ZBED5, COMT, OCLN, UCP1, TACR2, CASP4, FXYD6, PHB1, MPHOSPH8, CTSA, TAS2R42, PALM2AKAP2, ANP32A, MCPH1, CTSV, GDI2, SREBF1, FGFR1OP2, PRKACA, BHLHE41, MT1H, TBXT, BAD, EDA, SEC61B, MACO1, MYH1, HCRTR2, DNM1, TMBIM6, SKP1, SEC61G, PLCE1, PTGES, PAX8, TPP1, RP1, BAX, LDHB, PFDN1, UBE2V2, CD40, FOLH1, PKD1, TNFSF13, RNF141, KLK1, PLN, CLCN3, FYTTD1, PPP1CA, AKT2, IL18BP, IDS, MYH8, TYROBP, FGF7, GNB1, CTSS, SLC35C1, GPR83, RHCE, NPC1, VASP, TICAM2, DDOST, SLC5A3, BEST1, SVIP, KRT10, FTH1, IFNA6, SNAI2, CCL5, CELA1, AQP1, SLPI, B3GALT6, APOC2, RET, CD8A, TNNI3, HACD1, NPY1R, CA6, MT4, TCF4, SPINK5, IL7, GDF9, SSU72, SERPINH1, SLC2A4, APTX, IL2RA, TES, ARHGAP35, PTGER2, KRT12, CEACAM1, STXBP2, IL2RG, CES5A, CRYGB, KCNH2, MT1E, ZNF518B, ASPH, IL2, IL4, TRIM6, PGR, TERT, DRD2, NICN1, GAL3ST1, SLC2A3, GNAT1, EIF2D, MYBPC3, CREM, MC1R, GDI1, TAS1R3, CKMT2, ZNF331, FLT3LG, SNRPD2, ESRRA, FCER1A, PPP3CA, TSHB, HNRNPK, TMEM132C, CA1, CAPS, TG, TNC, COL2A1, GAPDH, RPL27A, BCL2L1, TAS1R2, JMJD7, WDR1, IL3, DUOX1, FZD6, ARSK, SLC6A12, PTH, COX8A, TRAM1, NCAM1, KDR, SLCO2A1, REN, ZBTB4, TUBD1, CNGB3, MYH9, DIO1, GRIN2B, PLA2G4B, HTR1D, CNTFR, SMOC2, TPI1, CLN8, UCP3, CPNE1, IL21, CASP12, RAB4B, CNBP, ANXA2, RING1, KCNA5, F8, PTHLH, CA3, SELENOS, CRYZ, ADGRE1, TJP1, TP53, SST, FER, UTRN, EIF4A1, UGCG, RPL11, BTF3, ALPL, CA9, CYP2A13, PTGDR2, SPCS2, SULF1, KLKB1, FTL, NPHP4, SLC1A1, LEPR, HAVCR1, KLK2, AICDA, ST8SIA2, SLC17A6, TRIM34, CLIC2, KHK, MSTN, RAB27A, PAX6, CCKAR, RHPN2, IL13RA2, SEPHS1, NOX5, ARSJ, HCAR1, TH, NKX2-5, BCL2, KLK5, SELENOW, CTSC, RLN1, CRX, SLAMF1, HGFAC, ETF1, CCND1, ANKHD1, OTUB1, IL12RB2, PEG10, AKR1C3, SPEG, COMMD3, KLK7, TNNT2, ALDH3A1, AAMP, PDE6B, CYB5A, TGFB1, CCDC179, ADORA2B, IGF2R, CRYGS, DAPK1, TYR, RAD51, BIRC2, MLANA, CALCB, NDUFB6, TLR10, NTF4, F2RL1, CTLA4, ANPEP, SLC23A1, FOSB, ZDHHC5, RBM12, IL33, PFKM, DBI, LDHC, TNP2, RBM47, OR1E2, BAK1, CES1, GPX3, HSPA4, SGCG, KRT1, SSR2, PRKDC, PDE5A, SGK3, JPT1, IL15, NDUFS8, CCDC66, KLK9, CD1C, NOX3, UBA52, CD36, LALBA, EIF4EBP3, REG3A, CLN6, FXYD2, SUMO2, TPH1, SPCS3, SEC11A, CSN2, CCL17, ATP1B1, INVS, IGF2, TNFRSF18, CAT, RRBP1, TBPL1, HSDL2, PMAIP1, KRT2, ABCB1, RPS27, PTGER3, PROP1, CLNS1A, AP3B1, RHOA, ISY1, BDNF, MAPK1, CCL4, AKAP8, B3GAT1, SCN1B, HPRT1, SLC11A1, DHDH, RPL7, ATP4A, CYB5R3, CDKN1B, GHR, APP, SRP14, PLA2G15, CALCA, GP1BA, TFRC, FCER1G, GNB3, ACAN, HLA-DRB1, RAPGEF3, IFNA5, KLK10, CDC73, CYP19A1, FUCA1, MAPK3, CXCR4, RCC1, GALNS, KDM6A, RAB1A, FHIT, AP3S2, MATR3, OR13F1, UCP2, PDPN, LCN1, TNNI3K, GAD2, PPFIBP1, COX17, HSF4, MC4R, CXCR2, CMTM1, OR2D3, OAZ1, CRYGA, IL5, STOM, MS4A1, LATS1, TNFSF12, VN1R4, TAS2R7, GNAQ, SLCO1B3, CD80, CNTNAP5, KRTDAP, CUBN, OPTC, CD44, SOX9, PPP2CA, TYRP1, PAM16, MMP3, KCNA2, RPL26, SERF2, SAA1, DES
